Source: Rummagene, which extracts columns of genes from supplementary tables. Genes are given as human symbols even where the study used another organism, and not in the table's order.

Genes (8): ACTB ASPA CCND1 CDH1 CDH2 MMP9 MYC PCNA
Column: 40779_2023_Article_460.nxml--Gene
Caption: guidelines. The accumulation of PCR products was detected using SYBR Green PCR Master Mix (04887**3**)  Primers for RT-qPCR detectionASPACCND1PCNAMYCCDH1CDH2MMP9ACTB

Paper: PMC10240701
